Paper: PMC11995538
Gene lists read by software from the paper's tables and supplementary files (Rummagene). Names were converted to human gene symbols, whatever the organism studied; row order is not kept.

Column: 12889_2025_22554_MOESM2_ESM.pdf-28-1
Genes (8): C12orf57 C2 C3 C4A C5 C6 C7 C9
